Gene lists read by software from the paper's tables and supplementary files (Rummagene). Names were converted to human gene symbols, whatever the organism studied; row order is not kept.

Genes (43): AKT1 TP53 BCL6 EZH2 CTLA4 CXCR4 JAK1 PRKCB DUSP22 BRAF STAT3 MAP2K1 CD58 JAK2 CARD11 TBL1XR1 CD28 IDH2 IRAK1 IRAK4 BIRC3 CD79A ALK XPO1 DDX3X CHEK1 MTOR VAV1 TP63 CDK6 BCOR BCL2 GATA3 BTK FYN CDK4 IRF4 MYC CD79B SYK CCND1 RHOA MYD88
Column: jptm-2017-04-09.nxml--Genes
Caption: lymphoma, but have no available drug yet. Recommended list of genes is depicted in **Tables 3**  Level I gene list in NGS panelDiagnosis11q gain/loss1P36 deletionAKTALKBCL2 translocationBCL6 translocationBCORBIRC3BRAF V600EBTKCalcineurinCARD11CCND1 rearrangementCD28CD58CD79ACD79BCDK4CDK6CHEK1CTLA4CXCR4DDX3XDUSP22 rearrangementEZH2FYNGATA3IDH2IRAK1IRAK4IRF4JAK1JAK2MAP2K1MAPKMLL2MTORMYC rearrangementMYD88PI3KPI3KCDPKCbetaRHOASTAT3SYKTBL1XR1TP53TP63 rearrangementVAV1XPO1

Paper: PMC5445208
